Gene lists read by software from the paper's tables and supplementary files (Rummagene). Names were converted to human gene symbols, whatever the organism studied; row order is not kept.

Genes (5): HIF1A NES NFE2L2 SNAPC4 SREBF1
Column: 41467_2025_57429_MOESM1_ESM.pdf-5-Unnamed_3

Genes (11): CD209 CD244 CLEC9A CSF2RA CSF3R FCGR1A LY6G6C MRC1 SIGLEC1 SIGLEC7 XCR1
Column: 41467_2025_57429_MOESM1_ESM.pdf-6-Unnamed_11

Genes (424): ACKR3 ACOD1 ACTA2 ACTN1 ACVR1 ADAM8 ADGRE1 AEBP1 AHNAK2 AIF1 AK1 AKR1B10 ALDH3A1 AMPD3 ANGPTL2 ANKH ANKRD1 ANTXR2 ANXA5 ANXA8 ANXA8L1 AOAH AP1S2 APBB2 APP AQP1 ARHGAP24 ARL8A ARMCX2 ASB2 ATF3 ATP11A ATP6V0A1 ATP6V0C AXL B3GALNT1 BGN C3 CA13 CALD1 CAPN2 CAV1 CAV2 CAVIN1 CAVIN2 CCDC80 CCL13 CCL3L3 CCL7 CCN1 CCN2 CCR1 CCR5 CD109 CD274 CD300A CD300LD CD300LF CD34 CD36 CD38 CD68 CD80 CDH2 CDKN1A CEBPB CEBPD CELF5 CFP CHI3L1 CLCN7 CLEC4D CLEC4E CLEC6A CLMP CMTM3 CNDP2 COL1A1 COL1A2 COL4A5 COL5A1 COL5A2 COL6A1 COL6A3 COL8A1 CORO1B COX6B2 CPE CPEB4 CPNE2 CPQ CRYAB CSF1 CSF2RA CSF2RB CSTB CTSB CTSC CTSD CTSV CTTN CXCL2 CXCL3 CXCL6 CYB5R3 CYBB CYP2C18 CYTH4 DCN DEGS1 DHRS3 DLK1 DNAAF9 DNASE1L1 DPP7 DUSP1 DUSP4 ECM1 EFEMP1 EFEMP2 EGR2 EGR3 EMP1 EMP2 ENO2 EPB41L3 EPHX1 EREG ETS2 EXT1 F2R FABP7 FAM114A1 FAM20C FAS FAT1 FBLN2 FBLN5 FCGR2A FCGR3A FCGR3B FERMT2 FEZ1 FGF7 FGFR1 FKBP10 FKBP9 FLNA FN1 FNDC3B FOSL2 FOXG1 FPR1 FSCN1 FSTL1 FYB1 GAB2 GAS1 GAS2L1 GASK1B GBA1 GBP2 GHR GJC1 GLA GNS GPR35 GPX8 GRB10 GREM2 GRN GSAP GSN GSTM5 GSTO2 HCK HMGA2 HMOX1 HOATZ HSPB8 ID1 IFI16 IFIT1B IFIT3 IFITM3 IGF2R IGFBP6 IKBKE IL10 IL18 IL1A IL1B IL1RN IL33R IL6 IMPACT IRF7 ITGAL ITGAM ITPRIPL2 JDP2 KITLG KLF4 KLF6 LACC1 LAMB1 LCN2 LGALS3BP LHFPL6 LIF LILRB3 LMNA LOX LOXL1 LPAR1 LPL LPP LRP1 LRP11 LST1 LTBP2 LURAP1L LY96 LYZ MAGED1 MAP4K3 MARCHF1 MARCKS MCUB MDFIC MDM2 MET METRNL MFAP5 MGST1 MMP12 MMP13 MMP14 MMP2 MMP8 MMP9 MPEG1 MS4A6A MS4A7 MSR1 MX1 MYO1B MYO1F NAB2 NAGK NCKAP1 NDRG4 NIBAN2 NID1 NPDC1 NPR2 NQO1 NRN1 NRP1 OAF OAS2 OPTN OSMR P2RX4 P2RX7 P2RY6 P3H4 P4HA2 PALLD PALM2AKAP2 PBXIP1 PCDH19 PCDH7 PCOLCE PDGFC PDGFRA PDK4 PDPN PEA15 PFN2 PHLDA3 PIK3R3 PILRA PILRB PKD2 PLA2G7 PLB1 PLD4 PLEK PLEKHO2 PLIN2 PLK2 PLOD2 PLPP3 PLS3 PLTP PLXNA1 POR PRKG2 PRNP PROCR PRRX1 PRSS23 PSEN2 PTGFRN PTGIR PTGIS PTGS2 PTPRE PTX3 RAB31 RAB34 RAB7B RAI14 RBP1 RGS1 RHOB RHOC RHOU RIN1 RIN2 RND3 RNF11 RNF149 RPL39L RSAD2 RTP4 RUNX2 S100A4 S100A6 SAMD4A SBNO2 SDC2 SELENOP SEMA3C SEPTIN8 SERPINB6 SERPINE1 SERPINF1 SERPINH1 SEZ6L2 SGK1 SGPL1 SIRPA SIRPB1 SLAMF9 SLC11A1 SLC15A3 SLC25A24 SLC31A2 SLC37A2 SLC41A2 SLC43A2 SLC4A2 SLC6A12 SLC6A8 SLFN13 SLIT2 SNX7 SOAT1 SOCS5 SPARC SPECC1 SPEG SPP1 SQOR SQSTM1 SRXN1 ST3GAL2 STEAP2 STX3 SULF2 TAX1BP3 TBC1D9 TCEAL8 TCIM TDRD7 TGFBR3 THBS1 THBS2 THY1 TIMP1 TIMP2 TJP1 TLR2 TM4SF1 TMEM140 TMEM45A TMEM86A TNC TNF TNFAIP2 TNFRSF1B TP53INP2 TPM2 TPP1 TRAF1 TRAFD1 TRIP6 TSPAN17 UCHL1 UGDH UGT1A10 UGT1A6 UGT1A7 UGT1A8 UGT1A9 USP18 VASN VCAN VGLL3 VOPP1 VSIR WLS WWTR1 XAF1 XDH ZBP1 ZBTB4 ZFAND2A ZNF365 ZNFX1 ZSWIM8 ZYX
Column: 41467_2025_57429_MOESM3_ESM.xlsx-S1A_-_Input-Unnamed_7

Genes (41): APP BGN CCR1 CD68 CDKN1A CEBPB CEBPD COL1A2 CSF1 CSF2RA CSF2RB CXCL2 CYBB DUSP1 FAS HDAC4 IL10 IL18 IL1A IL1B IL6 ITGAM KLF4 KLF6 LY96 LYZ MDM2 MMP12 MMP14 MMP2 MMP9 MSR1 NQO1 PTGIR PTGS2 SLC11A1 SPARC TLR2 TNF TNFRSF1B ZBTB4
Column: 41467_2025_57429_MOESM3_ESM.xlsx-S1B_-_Results-Unnamed_1

Genes (43): ADGRE1 APP CCL13 CCL7 CCR5 CD68 CDKN1A CEBPB COL1A2 CSF1 CSF2RA CSF2RB CXCL2 CXCL3 CYBB DUSP1 FAS HCK HDAC4 IL10 IL18 IL1A IL1B IL6 ITGAM KLF4 LPL LY96 LYZ MDM2 MMP14 MMP9 MSR1 NQO1 OAS2 PTGIR PTGS2 SLC11A1 SPARC THBS1 TJP1 TLR2 TNF
Column: 41467_2025_57429_MOESM3_ESM.xlsx-S1B_-_Results-Unnamed_6

Genes (152): ACOT1 ACOX3 ANOS1 ANTXR1 APBA1 APH1B ARMCX2 ATP6V0A1 ATXN1 B4GALNT1 BCAR3 BCL2A1 BCL3 BTG1 CACNA1F CALHM2 CARD11 CCL22 CCL23 CCL3 CCR1 CCR7 CD180 CD300A CD300LD CD68 CD82 CEMIP CEP83 CHD9 CHST10 CIITA CKB CLEC12A CMPK2 CORO1A COTL1 CSF2RB CTSS CUL7 CYP51A1 DNASE2 DUSP10 DUSP5 ELOVL5 EMB EPSTI1 EVI2A FCGR2A FCRL5 FCRLA FGF2 FMNL3 GM2A GNS HCK HIVEP1 HLA-DMA HLA-DMB HLA-DOA HLA-DQB1 HLA-DRB5 HPSE HSD17B14 HVCN1 ICAM1 IFI27L2 IL1B ITGAM ITGB2 ITGB7 KCNK6 KCTD14 LAMP3 LCP2 LGMN LMO2 LRRC25 LY6D LY6E LY86 LYN M1AP MAD2L1 MAN2B1 MARCHF1 MGAT1 MICU1 MOB3B MS4A1 MVB12B MYO1F NAPSA NXPE2 OAS2 OASL PARP14 PDE4A PDXK PIK3AP1 PLA2G7 PLB1 PLXNB2 PLXNC1 PTAFR PTDSS2 PTGER4 PTPRC RAC2 RASGRP1 RASGRP3 RCAN2 RDH12 RENBP RNASE6 RTP4 SAMHD1 SCIMP SCPEP1 SH2B2 SH2D3C SH3BGRL3 SHISA5 SIRPA SLAMF9 SLC28A2 SLC37A2 SLFN12 SMC6 SP100 SP140 SRXN1 STK17B SUOX SWAP70 TAGAP TBC1D9 TCEANC2 TGFB1 THEMIS2 TIPE2 TLN1 TLR2 TLR9 TMEM51 TONSL TOR3A TPM4 TREX1 TUBB2B VPREB3 ZNF443
Column: 41467_2025_57429_MOESM7_ESM.xlsx-S5B_-_PU_1_TIS_humanized_vs_DC-Supplementary_Data_5B_Humanized_gene_set_list_of_PU_1_targets_in_TIS_and_compared_to_DC_signature

Genes (142): ACTG1 AKAP13 ALDH2 ANXA1 APOBR APP ARL4C AXL B2M B3GNT5 BHLHE40 CALCRL CBX6 CCDC50 CCDC88A CD109 CD33 CD36 CD4 CD74 CLEC10A COTL1 CPVL CSF1R CSF2RA CSF2RB CSF3R CST3 CTSB CUEDC1 CYP2S1 DAB2 DAPK1 DDX5 DOCK1 DOCK5 DST EPB41L3 ETS2 FCER1A FCER1G FCGRT FERMT3 FHIP1A FLT3 FNIP2 FOS FOSL2 FRMD4B FURIN GAPDH GNA15 GNAQ GPR183 GPRIN3 GPX1 GRAMD1B GRN H1-0 H3-3B HLA-B HLA-DPA1 HLA-DRA HNRNPH1 ID2 IL18R1 INPP4A IRF4 ITGB2 ITM2C JAML KCNK6 KCTD12 KLF4 LCP1 LGALS1 LGMN LILRB4 LTBR LYZ MACROH2A1 MCL1 MOB1B MPEG1 MS4A6A MT-ATP6 MT-CO1 MT-CO2 MT-CO3 MT-ND4 MYCL NEGR1 OGT OSCAR OTULINL P2RY1 P2RY6 PABPC1 PALD1 PLAUR PLD4 PLEK PLXDC2 PLXNB2 PRMT2IP PSAP PTPRE RNF130 RRBP1 RUNX2 S100A4 SAMHD1 SCN9A SH2B3 SH3BP4 SHTN1 SLC4A3 SLC7A11 SLC7A5 SLC8A1 SMIM3 SMOX SPATS2L SPNS3 SPRED2 SRGN SULF2 TBC1D8 TGFBI THBD TIFAB TMEM170B TNFAIP2 TNFRSF1A TNFRSF1B TNFRSF21 TTYH2 TYROBP UBC VDR VIM ZMIZ1
Column: 41467_2025_57429_MOESM7_ESM.xlsx-S5B_-_PU_1_TIS_humanized_vs_DC-Unnamed_2; 41467_2025_57429_MOESM9_ESM.xlsx-Data_S7-HaemoRNAseq_DC_vs_B_UP_Human

Genes (7): COTL1 CSF2RB ITGB2 KCNK6 LGMN PLXNB2 SAMHD1
Column: 41467_2025_57429_MOESM7_ESM.xlsx-S5B_-_PU_1_TIS_humanized_vs_DC-Unnamed_4; 41467_2025_57429_MOESM7_ESM.xlsx-S5B_-_PU_1_TIS_humanized_vs_DC-Unnamed_5

Genes (457): ABCA1 ABCG2 ABHD17C ABHD2 ACP3 ACSL5 ACVRL1 ADAM12 ADAMTS5 ADAMTS9 ADARB1 ADSS2 AGO2 AGO3 AHNAK2 AHR AKR1B1 AKT3 ALDH1A3 ALOX5AP AMPD3 ANGPTL4 ANKRD42 ANPEP AP1AR AREG ARMC10 ARNT2 ARSG ASXL2 ATE1 ATG14 ATP13A3 ATP2B1 ATP6V1C1 ATXN3 BBS2 BBS9 BCL2A1 BCL9 BCR BDKRB2 BET1 BHLHE41 BOD1L1 BPNT2 BRWD1 BTN2A2 BZW2 C1QTNF1 CA12 CA9 CACHD1 CACNA1A CASP8 CCDC71L CCL20 CCL3 CCL3L1 CCL3L3 CCNG2 CCNT1 CD58 CD69 CD82 CDCP1 CDK17 CEBPZ CEMIP CFAP54 CFLAR CHST11 CLEC2B CLEC2D CLGN CLMP COL10A1 COLEC12 CORO2B CPD CREBRF CSAD CSF2 CSGALNACT1 CTH CTSS CXCL1 CXCL10 CXCL2 CXCL3 CXCL5 CXCL6 CXCL8 CYP26B1 DCAF8 DCP1A DDI2 DDIT3 DDIT4 DDX18 DDX39B DENND4C DGAT2 DGKE DHX32 DIO2 DOCK5 DPP4 DUSP16 DUSP4 DUSP5 DUSP6 DYNC2H1 EDEM1 EDEM3 EEIG1 EHF EIF2AK1 ELK4 ELL2 ELMOD2 ELP2 EML1 ENO2 ENOSF1 ENTPD7 ERCC1 EREG ERN1 ERRFI1 ESM1 ETS2 EYA4 FAM185A FAM43A FAM91A1 FBXL20 FBXO28 FER1L6 FGF2 FGF7 FHOD3 FKBP11 FLRT3 FMNL2 FNBP4 FOXQ1 FUT8 FYRD1 GCC2 GCH1 GDF15 GDNF GEM GEMIN5 GJA1 GLIS3 GM2A GMCL1 GNG11 GNL3 GPBP1L1 GPR135 GRK5 GSAP GTF2E1 GTPBP10 HDAC3 HEPHL1 HEY1 HGF HK2 HMG20A HNRNPU HOMER1 HPS5 HSPA8 HYCC1 IER3 IFNE IGFBP5 IL12A IL1A IL1B IL1R1 IL24 IL33R IL36RN IL6 INPP5F INSYN2A INTS14 IP6K2 IPO5 IRAK2 IRAK3 ITGB3 IVNS1ABP JMY JUN KCNJ2 KCNN3 KDM7A KHDC4 KHDRBS1 KIF3B KLHL7 KRR1 KRTAP1-5 KYAT3 LAPTM5 LARS1 LETMD1 LIF LMBR1 LPXN LRIG1 LRRC15 LRRC58 LYAR LYPLA1 LYRM7 MACO1 MANBA MAP2K1 MAP3K13 MAP3K5 MCL1 MCUR1 MED1 MED28 MEDAG MEPCE MERTK METTL8 MFGE8 MMD MMP10 MMP12 MMP19 MMP3 MORC3 MPHOSPH6 MRTFB MT1A MT1X MTAP MTF1 MTFMT MTMR4 MYBBP1A MYC MYO1D NAB1 NAMPT NAV3 NBR1 NEK10 NFKBIA NFKBIZ NFYA NKX3-1 NMRK1 NOLC1 NOP58 NR4A3 NRG1 NRIP3 NUMB NUS1 OR5B21 OSGIN2 OSMR OTUB2 PANX1 PAQR3 PAQR5 PARN PCNX1 PDCD11 PDE4DIP PDGFRA PDP2 PEG10 PFKFB3 PGM2L1 PHC3 PHLDA1 PHYH PI3 PIK3CG PITPNC1 PLAT PLEK2 PLIN2 PLTP POLR1B POLR3A POU2F2 PPARA PPP1R10 PPP2R1B PREX1 PRKD3 PRKG2 PRPF4 PRXL2A PTGS2 PTPN12 PUS7 QPCT RAB31 RAB3D RAC2 RALGPS2 RAP2A RASA2 RASD1 RASSF3 RASSF8 RBPJ RCC2 RCN3 RDH10 RFTN2 RGS5 RIPK2 RMC1 RNF149 RORA RPL18A RPL23 RPL23A RPL3 RPL4 RPS3 RPS6KB1 RRAD RRN3 RRP1B RSL24D1 RSRP1 RTTN RUMY1 RUMY2 RUMY4 RWDD2A SAA1 SALL1 SAMD4B SBNO1 SCG5 SDE2 SEMA3C SEMA6D SERPINB3 SERPINB4 SERPINB7 SESTD1 SEZ6L2 SH2B3 SH3PXD2B SHC3 SHPRH SIAE SIN3A SLC11A2 SLC16A6 SLC18B1 SLC22A4 SLC25A15 SLC25A37 SLC36A4 SLC39A14 SLC39A6 SLC43A3 SLC4A7 SLC7A2 SLTM SMOC1 SNAPC1 SOCS3 SORD SOX4 SP140 SP3 SPAST SPRY2 SQOR SRD5A3 SRPRA ST20-MTHFS ST3GAL1 STAT6 STEAP1B STEAP2 STK38L STK4 SUPV3L1 SYT11 TAGLN3 TBC1D9 TBXAS1 TCIM TCP11L2 TFPI2 THBD TMEM156 TMEM170A TMX4 TNC TNFAIP3 TNFRSF10B TNFSF15 TNIP1 TOP1 TPCN1 TPT1 TRAF3IP2 TRAP1 TRIB1 TRIM23 TRIM33 TRIM52 TRPA1 TRPS1 TUT7 UBAC2 UBE2W ULBP1 URB1 USP12 USP3 USP53 UST UTP6 VEGFA VNN1 VPS13D WDR3 WDR35 WDR36 WLS ZBTB21 ZBTB37 ZC3H12A ZC3H12C ZC3H8 ZCCHC17 ZFTA ZNF143 ZNF217 ZNF404 ZNF438 ZRANB1 ZSWIM5 ZSWIM6
Column: 41467_2025_57429_MOESM9_ESM.xlsx-Data_S7-JUN_OIS_Martinez2020

Genes (92): ACOD1 ACP3 AIM2 ARRDC4 BCL2L15 BDKRB2 BID BMP2K C3 CAMP CASP4 CCK CCL11 CCL7 CCN1 CCR1 CD47 CEBPB CEP43 CP CSF2 CSF3 CXCL2 DDIT3 DOCK4 DRAM1 DST ELL2 ERN1 FABP4 FAH FAS FZD1 GADD45B GBE1 GDPD1 GSAP HP IKBKE IL13RA2 IL18RAP IL1A IL1RAP IL6 IVL JUNB LCN2 LIF LOX MAFF MAP3K8 MMP8 NECTIN2 NFKBIZ NTAQ1 ODC1 OLR1 OSMR P2RX4 PDE4B PIM1 PLK2 PRDX6 PTGER2 PTPRK PTX3 RAPH1 RMDN2 RNF11 S100A8 SBNO2 SLC25A37 SLCO3A1 SLIT2 SLIT3 SLPI SOD3 STEAP1 STEAP2 STOM TFEC TMEM38B TNFAIP3 TNIP1 TTC39C TXNIP VCAM1 VEGFC VGLL3 XDH ZC3H12A ZFPM2
Column: 41467_2025_57429_MOESM9_ESM.xlsx-Data_S7-CEBPB_OEKO_Huggins2013

Genes (196): ABCA7 ABTB3 ACACB ADAM2 ADGRE2 ADGRG1 ADGRG3 ADGRG5 AFAP1L2 AIF1 ANGPTL6 APOBR ARHGAP9 ARHGEF40 ARL11 ARPP21 ATG16L2 ATP13A4 ATP8B3 AVIL BCL6 BMAL1 BMF BMP10 BNIP3 BTG2 BTK C1RL C2orf81 CACFD1 CACNA1D CALCOCO1 CALCOCO2 CAMK4 CCDC24 CCNG2 CD1C CD244 CD300A CD33 CD34 CD37 CD38 CD48 CD84 CDH23 CEBPE CEL CFAP119 CHGB CNR2 CREBRF CRIM1 CTSS CXCR2 CYB5R4 CYP4F2 CYSLTR1 CYTH4 DPEP2 EAF2 EFHC1 EMP3 ERO1B EVI2B FAM167A FGL2 FRY FSIP1 FZD2 GAB3 GABARAP GAL3ST4 GAPT GGT1 GIPR GLA GMIP GPA33 GPC2 GPR183 GPR65 GPR85 GSN GXYLT2 HBP1 HHLA2 HSD17B8 HSH2D IDNK IFI35 IGFBP7 IL18RAP IRAG2 ITGB6 JAML JDP2 KLF7 KLHL24 KLHL4 KRT8 LAMP3 LCN9 LHX4 LPAR2 LPCAT2 LST1 LTB LYL1 MANBA MAP7 MAP7D2 MC1R MFAP4 MFSD1 MGAT3 MIS18BP1 MPP7 MX2 MXD4 MYO15B MYO1F MYT1L NBPF10 NBPF20 NEXN NLRP6 NPAS1 OPRL1 P2RY10 PAIP2B PATL2 PBXIP1 PDE1B PHACTR1 PIK3AP1 PIK3IP1 PKIB PLA2G2C PLAC8 PLCXD2 PLD4 PNRC1 PROCA1 RASGEF1B RASGRP3 RASSF2 RGL4 RGPD2 RNASE6 RUNDC3A S100A13 S100Z SELL SH2D3C SKOR1 SLA SLC15A2 SLC18A2 SLC2A11 SLC45A3 SLC7A7 SNAI3 SPACA9 SPINK2 SPNS3 STAG3 SYNE3 SYT1 TASL TBXAS1 TCP11L2 TESMIN TGM5 TMEM156 TMT1A TNFAIP2 TOGARAM2 TP53INP1 TRANK1 TRIM22 TRPM4 TTLL6 TXLNB UCP2 VSIR WBP1 WDFY4 YPEL1 YPEL3 ZBTB18 ZCWPW1 ZMAT1 ZNF165 ZNF439 ZNF467
Column: 41467_2025_57429_MOESM9_ESM.xlsx-Data_S7-PU1_Minderjahn2020

Genes (146): ABCA9 ABCD2 ADAP1 ADGRE1 ADORA2B AIF1 AOAH APOBR APOC1 APOC2 ARRDC4 ASPNAT ATF3 BAG3 BATF2 BATF3 CAMK1 CAV1 CCL2 CCL3 CCL4 CCR5 CD14 CD300A CD300LB CD300LD CD300LG CD33 CD68 CDC42EP2 CDS1 CEBPA CHST1 CLEC10A CLEC4D CLEC4E CLEC5A CLEC7A CLN8 CPQ CRYBA4 CSF1R CSF3R CTBP2 CTTNBP2NL CX3CR1 CXCL10 CXCL16 CXCL9 CYSLTR1 DPEP2 DRAM1 EMILIN2 F10 FCGR1A FKBP1B FKBP9 FUT4 FYB1 GALNT9 GPR141 GPR160 GPR35 GPX3 GSPT2 GUCA1A HAL HCAR2 HFE HMOX1 HNRNPLL HP HPCAL1 HPGD HSPA1A IGSF6 IL13RA1 IL1B IL6R IP6K3 ITGAM ITGB5 KLF4 LCP2 LIMA1 LPL LRP1 LRRC25 LTBR MAP3K6 MBOAT1 MCEMP1 MCUB MEFV NAV1 NFIL3 NHSL2 NOSTRIN NRP1 NUPR1 P2RY1 P2RY6 PAK1 PAPSS2 PDLIM4 PI16 PIGZ PIK3CB PILRA PLA2G7 PLAU PLD1 PROS1 RAP2A RIN2 RND3 SERPINB10 SIGLEC1 SLAMF8 SLC11A1 SLC7A8 SNTA1 SORT1 SPINK2 SULF2 SULT1A1 TGFBI THBS1 TIAM2 TLR8 TMEM106A TMEM141 TMEM205 TMEM51 TNFAIP2 TNFRSF11A TNFRSF1A TNFRSF21 TNFSF13 TNS4 TREM2 TREML4 UBE2E2 UGT1A10 UGT1A8 XDH
Column: 41467_2025_57429_MOESM9_ESM.xlsx-Data_S7-HAEMOPEDIA_Macrop_vs_B_UP_Mouse

Genes (180): ADAM23 ADAM8 ADCY6 AFDN AIF1 ANPEP ANXA3 APOBR ARC ARHGAP22 ARL4C ARRDC4 ASPRV1 ATF3 ATP11A AVPI1 BAHCC1 BATF3 BCL2L14 CACNB3 CADM1 CC2D2A CCL17 CCL3 CCL4 CCL5 CCND1 CCR2 CD207 CD8A CDHR1 CDKN1A CDKN2B CGAS CLEC9A CLU CPNE2 CPQ CTTNBP2NL CX3CR1 CXCL1 CXCL16 CXCL9 DNAAF3 ENO2 ENPP4 EPB41L3 ESAM EXOC3L4 FAM131A FAM135A FFAR2 FFAR4 FGL2 FMNL2 FNBP1L FNDC7 FOSB FRMD4A FSCN1 FUT4 FXYD2 FYB1 GCNT2 GPC1 GPR68 GRK3 HAP1 HAVCR2 HFE HNRNPLL HSD3B7 HSPA1A HSPA1B ID2 IFT43 IL13RA1 IL1B ITGAE ITGAX JAML KCNIP3 KCTD17 KIF1A KIT KLRD1 KLRK1 LAD1 LAG3 LARGE1 LIMA1 LPAR3 MANSC1 MARVELD1 MBOAT1 MEFV MEGF8 MICAL2 MMP25 MPEG1 MRAS MX1 MYCL NAGA NAV1 NCCRP1 NFIL3 NIBAN1 NME9 NOSTRIN NOTCH4 NR4A2 NRP1 NUDT17 OLFM1 OSBPL3 P2RX5 P2RY14 P2RY6 PAK1 PALLD PAPSS2 PDE4DIP PDGFA PDGFB PDIA5 PDLIM4 PIK3CB PLA2G4F PMAIP1 PPM1H PTMS RAB38 RAB7B RAMP1 RAP2A RASA4 RGS1 RGS12 RND3 RTN1 SEMA4A SEPTIN3 SERPINF1 SESTD1 SH3BGRL SH3PXD2B SHTN1 SLAMF8 SLC22A23 SLC4A8 SLC67A1 SNX21 SPINT1 SPSB1 STAP2 STBD1 STRIP2 SULF2 SULT1A1 TBC1D8 TBC1D9 TGFBI TM4SF5 TMEM176B TNFAIP2 TNFRSF11A TREML4 TRERF1 TSPAN3 TSPAN33 TTC39A TUBB6 UBE2E2 USP18 VCAM1 VSIG10 WDR86 ZBTB46 ZMYND15
Column: 41467_2025_57429_MOESM9_ESM.xlsx-Data_S7-HAEMOPEDIA_DC_vs_B_up_Mouse

Genes (304): ACOD1 ACTA2 ACTN1 ACVRL1 ADAM8 ADGRG3 AGAP1 ALOX5 AMER2 ANKRD22 ANXA1 AOAH APH1B APOBR APOM APP AQP9 ARAP3 ARG2 ARHGAP23 ARL11 ARMC7 ARRDC4 ARSG ASPRV1 ATF3 ATP11A ATP8B4 BMPR1A BMX C3 C5AR1 C5AR2 CAMP CARD10 CASS4 CCDC80 CCL3 CCL4 CCNO CCRL2 CD101 CD14 CD177 CD300A CD300LB CD300LD CD300LF CD33 CD6 CD63 CDC42EP2 CEBPB CEBPE CELSR3 CERS6 CHAC1 CHRM3 CHST13 CLDN15 CLEC4D CLEC4E CLEC5A CLEC7A CPD CPEB2 CPNE2 CRISPLD2 CRTAC1 CSF1 CSF3R CXCL2 CXCR1 CXCR2 DDX60 DGAT1 DGAT2 DGKG DHRS9 DMWD DMXL2 DRAM1 DUSP1 EDNRA EGLN3 EMB EMILIN2 FAM217B FAS FCER1G FFAR2 FGD4 FGL2 FGR FMNL2 FMO5 FOS FOSB FOXD4 FPR1 FPR2 FUT4 FYB1 G0S2 GADD45A GALM GCA GCNT2 GDA GDPD3 GLIPR2 GP1BB GPC1 GPR35 GPR84 GSDME GSN HACD4 HCAR2 HDC HK3 HLX HMOX1 HNRNPLL HP HPCAL1 HSD11B1 ID1 IER3 IFITM1 IFITM2 IFNLR1 IGF1R IGSF6 IL13RA1 IL15 IL18R1 IL18RAP IL1B IL1R2 IL1RN INHBA ITGAM ITGB2 JAML JDP2 KLF5 KRT86 LBP LCN2 LCP2 LHFPL2 LHX1 LILRA6 LIN28A LRG1 LRRC25 LST1 LTB4R LTBR LTF LY6G5B LYPD6B MAPK13 MCAM MCEMP1 MEFV MGAM MGLL MMP25 MMP8 MMP9 MSRB1 MTUS1 MVB12B MXD1 MYL2 MYO1F NCAM1 NFAM1 NFE2 NFIL3 NHSL2 NIBAN1 NLRX1 NT5E NUBPL OAS3 OLFM4 OLFML2B ORM1 OSGIN1 OSM P2RY13 PABPC1L PADI4 PAK1 PALM PBX1 PDPN PER1 PFKFB4 PGLYRP1 PHOSPHO1 PI16 PIK3CB PILRA PLA2G7 PLAUR PLD1 PLK3 PPP1R3B PPP1R3D PPP1R42 PROK2 PRPS1L1 PRR5L PTAFR PTGER2 PTGS2 PXN PYGL RAB11FIP4 RAB11FIP5 RAB3D RALB RAP1GAP2 RASGRP4 RASIP1 RECK RFLNB RGS1 RGS3 RHOB RHOU RPL3L RPS6KA2 RSAD2 RUFY4 S100A11 SAMSN1 SCAMP1 SCNN1A SCRG1 SELENON SEMA4A SEMA4F SEMA6B SFXN5 SGMS2 SIRPA SLC11A1 SLC15A3 SLC22A15 SLC2A3 SLC2A6 SLC32A1 SLC39A4 SLC40A1 SLC6A12 SLC6A13 SLC7A11 SLCO3A1 SMOX SOAT2 SOCS3 SORT1 SQOR ST3GAL5 STK39 STX11 TACSTD2 TARM1 TBC1D2 TBC1D2B TBC1D8 TGFBI TGM2 TIMP2 TINAGL1 TMEM38A TMEM40 TNF TNFAIP2 TNFRSF1A TNFRSF21 TNFSF13B TNFSF14 TREM1 TREML4 TRIB1 TRPM2 TST TUBA8 TYROBP UGT1A1 UGT1A10 UGT1A5 UGT1A8 UGT1A9 UPP1 VSIG10L WIPI1 XDH
Column: 41467_2025_57429_MOESM9_ESM.xlsx-Data_S7-HAEMOPEDIA_Neutro_vs_B_up_Mouse

Genes (91): ADAM23 ADAM8 ADCY6 AIF1 ANPEP ARHGAP22 ARL4C ARRDC4 ATF3 ATP11A AVPI1 BATF3 CADM1 CCL4 CCND1 CLEC9A CLU CPNE2 CPQ CTTNBP2NL CXCL16 CXCL9 ENO2 ESAM FFAR4 FGL2 FMNL2 FNBP1L FOSB FRMD4A FSCN1 FUT4 FYB1 GCNT2 GPR68 HAVCR2 HFE HSPA1A ID2 IL13RA1 IL1B ITGAX KCTD17 KIF1A KIT KLRK1 LAD1 MBOAT1 MEFV MYCL NAV1 NIBAN1 NOSTRIN OLFM1 OSBPL3 P2RY14 P2RY6 PAK1 PAPSS2 PDGFA PDGFB PDIA5 PDLIM4 PIK3CB PLA2G4F PMAIP1 RAB38 RAB7B RAMP1 RGS1 RND3 RTN1 SEPTIN3 SH3BGRL SH3PXD2B SLAMF8 SPINT1 SPSB1 STRIP2 SULF2 SULT1A1 TBC1D8 TM4SF5 TMEM176B TNFAIP2 TTC39A UBE2E2 VSIG10 WDR86 ZBTB46 ZMYND15
Column: 41467_2025_57429_MOESM9_ESM.xlsx-Data_S7-HAEMOPEDIA_DC_vs_B_up_Mouse100

Genes (188): ABCC3 ACTN1 ADGRE1 ADM AIF1 ALDH1A1 ALDH3B1 ANPEP ANXA1 APOA2 APOBEC3A ARHGEF40 ARPIN ARRB1 B3GNT5 C19orf38 C1QA C3AR1 C5AR1 C5AR2 CCDC149 CCR1 CD14 CD163 CD300C CD300E CD300LB CD300LF CD33 CD36 CD4 CD93 CDA CDKN1C CEBPA CEBPB CEBPD CES1 CFD CFP CLEC12A CLEC12B CLEC7A CPVL CSF1R CSF2RA CSF3R CST3 CSTA CTSD CTSL CUEDC1 CYP2S1 DAGLA DAPK1 DMXL2 DOCK5 EMP1 EPB41L3 EREG ETS2 FAM20C FBN2 FBP1 FCAR FCER1G FCGR3A FCN1 FNIP2 FRMD4B G0S2 GASK1B GIMAP4 GIMAP6 GNA15 GNAQ H1-0 HBEGF HGF HK3 HMOX1 HNMT HRH2 ID2 IER3 IER5L IGF2BP2 IQSEC2 JAML KCNE3 KCNMB1 KCTD15 KIAA0513 LDLRAD3 LGALS2 LILRA1 LILRA2 LILRA5 LILRA6 LILRB2 LILRB3 LIN7A LMO2 LPCAT2 LRP1 LRP3 LRRC25 LST1 LTBR LYNX1 LYZ MAFB MARCO MARVELD1 MEFV MITF MRAS MS4A6A MTMR11 MYCL MYOF NACC2 NFAM1 NIBAN2 NID1 NLRP12 NLRP3 OSCAR P2RY13 P2RY2 PDGFC PDK4 PFKFB4 PID1 PLAUR PLBD1 PLD1 PLXDC2 PRAM1 PTGER2 PTGES PVR PYGL RAB32 RASGRP4 RASSF4 RBP7 RHOU RNF217 RPH3A RUSC2 S100A11 S100A9 SASH1 SDC2 SECTM1 SERPINA1 SHTN1 SIGLEC9 SIRPB1 SIRPB2 SLC11A1 SLC24A4 SLC8A1 SMIM3 SMPDL3A SORT1 STAB1 TCN2 TGFBI THBD THBS1 TIAM1 TIMP1 TLR8 TMEM150B TMEM176A TMEM176B TMTC1 TNFAIP2 TNFRSF1A TYROBP UPP1 VCAN WDFY3 ZNF467 ZNF503 ZNF697
Column: 41467_2025_57429_MOESM9_ESM.xlsx-Data_S7-HaemoRNAseq_Macrop_vs_B_UP_Hum

Genes (511): ABHD12B ABHD2 ABHD5 ACP3 ACSL1 ACTN1 ADAM8 ADAMTSL4 ADGRE2 ADGRE3 ADGRG3 ADM AIF1 ALDH1A2 ALOX5AP ALPL AMPD2 ANPEP ANXA3 AOAH APOA2 APOBEC3A APOBR AQP9 ARAP1 ARAP3 ARHGAP26 ARHGEF40 ARRB2 ASPRV1 ATG2A ATOSB B2M B3GNT5 B3GNT8 BAIAP2 BCL2A1 BCL6 BEST1 BID BMP6 BMX BST1 BTNL8 C10orf105 C3AR1 C5AR1 C5AR2 C5orf58 CA4 CAMK1G CAMP CARD19 CASS4 CCL3L3 CCL4L2 CCNJL CCR1 CCR3 CD14 CD177 CD300A CD300LB CD300LF CD63 CD93 CDA CDC42EP3 CDH23 CDKN1C CDKN2D CEACAM3 CEACAM4 CEBPB CEBPD CFAP58 CFAP92 CFD CFP CHI3L1 CHST15 CHST7 CHSY1 CLDN9 CLEC12A CLEC12B CLEC4D CLEC4E CLEC7A CMTM2 CNN2 CNTNAP3 COTL1 CPD CPPED1 CPQ CREB5 CRISPLD2 CSF1 CSF2RA CSF3R CSRNP1 CST7 CSTA CTSS CUEDC1 CXCL1 CXCL16 CXCL6 CXCL8 CXCR1 CXCR2 CYP27A1 CYP4F12 CYP4F3 CYSTM1 CYTH4 DAAM2 DAPK1 DBN1 DEDD2 DENND5A DGAT2 DHRS9 DHX34 DMRTC2 DMXL2 DOCK4 DOCK5 DOK3 DRC7 DSC2 DUSP1 DUSP6 DYSF EEPD1 EFHC2 ELAPOR1 EPHB1 ERN1 ETS2 F2RL1 F5 FAM8A1 FCAR FCER1G FCGR2A FCGR3A FCGR3B FCGRT FCN1 FERMT3 FFAR2 FGD4 FGL2 FGR FHL3 FLOT1 FNDC3B FOS FOSL2 FOXO3 FPR1 FPR2 FRAT2 FRMD4B FRY FTH1 FTL FYB1 G0S2 GAB2 GABARAPL1 GADD45G GBP2 GBP5 GIMAP4 GJB6 GK GLIPR2 GLT1D1 GLUL GNA15 GNAQ GNB2 GPAT3 GPR162 GPR27 GPR84 H1-0 H1-2 H2AC6 H2BC18 H2BC21 HAL HCAR2 HCAR3 HEY1 HK3 HLX HPSE HRH2 HSPA6 ICAM1 ID2 IER3 IFI6 IFIT1 IFIT2 IFIT3 IFITM1 IFITM2 IFITM3 IFNGR1 IGF2R IL18RAP IL1B IL1R1 IL1R2 IL1RAP IL1RN IL6R INKA2 IPCEF1 IRAG1 IRS2 ITGA5 ITGAD ITGAX ITGB2 ITM2B ITPRIP IVNS1ABP JAG1 JAML JDP2 KCNE3 KCNJ15 KCNJ2 KIAA0513 KREMEN1 KRT23 KY LAMB3 LAMP2 LATS2 LCP1 LCP2 LILRA1 LILRA2 LILRA5 LILRA6 LILRB2 LILRB3 LIN7A LIPN LITAF LMTK1 LOXHD1 LOXL1 LPCAT2 LRFN1 LRG1 LRRC25 LRRC4 LSP1 LST1 LTBR LYZ MANSC1 MARCHF1 MBOAT2 MBOAT7 MCEMP1 MCL1 MEFV MEGF9 MGAM MGAM2 MICAL2 MME MMP25 MMP9 MNDA MPP1 MSRB1 MXD1 MYO1F NABP1 NACC2 NAMPT NCF2 NDST1 NEBL NECAB2 NECTIN2 NEDD9 NFAM1 NFE2 NFIC NFIL3 NFKBIA NHS NHSL2 NIBAN1 NINJ1 NLRP12 NLRP3 NME8 NOL4L NPL NR6A1 NTNG2 OASL OPLAH ORM1 OSCAR OSM OTX1 P2RY13 P2RY2 P4HA2 PADI2 PADI4 PANX2 PDLIM7 PECAM1 PFKFB3 PFKFB4 PGD PGLYRP1 PHC2 PHOSPHO1 PI3 PILRA PLAU PLAUR PLB1 PLBD1 PLD1 PLEK PLEKHG3 PLEKHO2 PLIN4 PLIN5 PLK3 PLPPR2 PLXDC2 PLXNC1 PPCDC PPM1F PPP1R18 PPP1R3B PPT1 PRAM1 PRDM5 PREX1 PRMT2IP PROK2 PRR33 PSTPIP2 PTAFR PTEN PTGES PTGS2 PTPRE PXN PYGL QPCT QSOX1 RAB32 RAB3D RAC2 RALB RASGRP4 RBM47 RBP7 RCN3 RFLNB RFX2 RGS18 RGS2 RGS3 RIT1 RNF130 RNF149 RNF175 RNF19B RNF24 ROPN1L RTN3 RXRA S100A11 S100A12 S100A4 S100A8 S100A9 S100P SAMSN1 SAT1 SBNO2 SCARF1 SDCBP SEC14L1 SECTM1 SELL SELPLG SEMA6B SERPINA1 SERPING1 SESN2 SFN SIGLEC7 SIGLEC9 SIPA1L2 SIRPA SIRPB1 SIRPB2 SLA SLC11A1 SLC12A1 SLC15A3 SLC19A1 SLC22A4 SLC24A4 SLC25A37 SLC26A8 SLC2A3 SLC40A1 SLC45A4 SLC6A6 SLC8A1 SLCO3A1 SLPI SNX18 SOCS3 SORL1 SORT1 SPACA6 SPI1 SPP1 SPRY2 SRGN ST3GAL4 ST3GAL6 STEAP4 STK40 STX11 STX3 SULT1B1 SVIL SYNJ1 TALDO1 TBC1D30 TECPR2 TGFA TGM3 THBD THEMIS2 TIMP1 TLCD2 TLE3 TLR2 TLR4 TLR8 TMCC3 TMEM119 TMEM132D TMEM170B TMEM272 TMEM71 TNFAIP2 TNFAIP6 TNFRSF10C TNFRSF12A TNFRSF1A TNFRSF1B TNFSF13B TNFSF14 TOB1 TPD52L2 TREM1 TREML2 TREML4 TRIB1 TRIM25 TRPM6 TSHZ3 TSPAN16 TSPAN2 TXNRD1 TYROBP UBTD1 UPP1 VASP VDR VEGFA VMP1 VNN1 VNN2 VSIR WDFY3 WLS XKR8 XPO6 ZBTB7B ZDHHC18 ZMYND15 ZNF467 ZNF697 ZYX
Column: 41467_2025_57429_MOESM9_ESM.xlsx-Data_S7-HaemoRNAseq_Neutro_vs_B_UP_human

Genes (22): CD274 CD38 CDH2 CTSC F2R FAM114A1 FKBP10 FKBP9 FSTL1 GAS1 GPX8 ITGAM MMP9 NCKAP1 PLPP3 PRRX1 SDC2 SGK1 SGPL1 SNX7 WLS XAF1
Column: 41467_2025_57429_MOESM9_ESM.xlsx-Data_S7-core_SUVARness_Schleich

Genes (50): ATF4 CDX2 CEBPB E2F1 E2F7 ETS2 FOXK2 FOXO3 HMBOX1 IRF1 IRF2 IRF3 JUN JUND KLF13 KLF5 MAZ MBD1 MEF2A MNT MXI1 MYC NFKB1 NR1H2 NRF1 REL RELA RELB RXRA SIX5 SNAPC4 SP2 SP3 SPI1 SREBF1 SREBF2 STAT1 STAT2 STAT3 STAT4 STAT5A STAT5B THAP1 THAP11 ZBTB11 ZBTB7A ZFX ZNF143 ZNF384 ZNF740
Column: 41467_2025_57429_MOESM12_ESM.xlsx-Fig_4d-Fig_4d

Genes (27): BACH2 CCL22 CCL3 CD19 CD44 CD86 CDKN1A CEBPB CIITA CSF1R CXCL10 FCGR2A IL1B IL6 ITGAX JUN LGALS3 LMNB1 MS4A1 MYC NCF2 NFKBIA PAX5 PCNA PRDM1 TNFAIP3 ZEB2
Column: 41467_2025_57429_MOESM12_ESM.xlsx-Fig_4g-Fig_4g; 41467_2025_57429_MOESM12_ESM.xlsx-Fig_4g-Unnamed_49

Genes (23): BACH2 CCL3 CD19 CD86 CDKN1A CDKN2A CEBPA CEBPB CIITA CSF1R CSF2RB IL1B IL6 ITGAM ITGAX JUN LGALS3 LMNB1 MS4A1 NCF2 PAX5 RAC2 ZEB2
Column: 41467_2025_57429_MOESM12_ESM.xlsx-Fig_S3a-Supplementary_Fig_3a

Genes (50): ARID3A ATF2 ATF4 CDX2 CTCFL EPAS1 ESR1 FOSL1 HIF1A IRF1 IRF2 IRF3 IRF4 JUN KLF5 MAZ MBD1 MEIS2 MNT MYC NCOA1 NFE2L2 NFKB1 NR1H2 NRF1 POU5F1 REL RELA RELB REST RUNX1 SIX5 SNAPC4 SOX9 SPI1 SPIB SREBF1 SREBF2 STAT1 STAT2 STAT3 STAT4 TCF7 TFAP2A THAP1 TP53 VDR ZBED1 ZBTB7A ZNF263
Column: 41467_2025_57429_MOESM12_ESM.xlsx-Fig_S5c-Supplementary_Fig_5c

Genes (71): ACP5 APBB1IP B2M BCL6 BTK CCL5 CD22 CD33 CD40 CD47 CD53 CD58 CD68 CD86 CDKN2A CIITA CREBBP CSF1 CSF1R CTSK CTSS CXCR2 CYBB DAPK2 EGR2 ERAP2 FES FLI1 FLII FOS FPR1 HCK ICAM1 IFIT3 IL12B ITGAM ITGAX ITGB1 ITGB2 JCHAIN KCNMA1 LCP2 LSP1 LY96 MACROD1 MCM3AP MME MSR1 MYB NCF1 NCF2 NCF4 NR3C1 P2RY10 PARG PTGIR PTPRC PTPRE REL RUNX1 SCARB1 SCARB2 SERPINB1 STAT3 TFEC TGFBR2 TLR4 TYROBP VAV1 WAS ZNF300
Column: 41467_2025_57429_MOESM12_ESM.xlsx-Fig_S5d-Supplementary_Fig_5d

Genes (72): ACP5 APBB1IP B2M BCL6 BTK CCL5 CD22 CD33 CD40 CD47 CD53 CD58 CD68 CD86 CDKN2A CIITA CREBBP CSF1 CSF1R CTSK CTSS CXCR2 CYBB DAPK2 EGR2 ERAP2 FES FLI1 FLII FOS FPR1 HCK ICAM1 IFIT3 IL12B ITGAM ITGAX ITGB1 ITGB2 JCHAIN KCNMA1 LCP2 LSP1 LY96 MACROD1 MCM3AP MME MSR1 MYB NCF1 NCF2 NCF4 NR3C1 P2RY10 PARG PTGIR PTPRC PTPRE REL RUNX1 SCARB1 SCARB2 SERPINB1 STAT3 TFEC TGFBR2 TLR4 TNF TYROBP VAV1 WAS ZNF300
Column: 41467_2025_57429_MOESM12_ESM.xlsx-Fig_S5d-Unnamed_1

Genes (64): ACP5 APBB1IP B2M BCL6 BTK CCL5 CD22 CD40 CD47 CD53 CD58 CD68 CD86 CDKN2A CIITA CREBBP CTSK CTSS CXCR2 CYBB DAPK2 EGR2 ERAP2 FES FLI1 FLII FOS HCK ICAM1 IFIT3 IL1B ITGB1 ITGB2 JCHAIN KCNMA1 LSP1 LY96 MACROD1 MCM3AP MME MNDA MSR1 MYB NCF1 NCF2 NCF4 NR3C1 P2RY10 PARG PTPRC PTPRE REL RUNX1 SCARB1 SCARB2 SERPINB1 STAT3 TFEC TGFBR2 TLR4 TYROBP VAV1 WAS ZNF300
Column: 41467_2025_57429_MOESM12_ESM.xlsx-Fig_S5d-Unnamed_10

Genes (65): ACP5 APBB1IP B2M BCL6 BTK CCL5 CD22 CD40 CD47 CD53 CD58 CD68 CD86 CDKN2A CIITA CREBBP CTSK CTSS CXCR2 CYBB DAPK2 EGR2 ERAP2 FES FLI1 FLII FOS HCK ICAM1 IFIT3 IL1B ITGB1 ITGB2 JCHAIN KCNMA1 LSP1 LY96 MACROD1 MCM3AP MME MNDA MSR1 MYB NCF1 NCF2 NCF4 NR3C1 P2RY10 PARG PTPRC PTPRE REL RUNX1 SCARB1 SCARB2 SERPINB1 STAT3 TFEC TGFBR2 TLR4 TNF TYROBP VAV1 WAS ZNF300
Column: 41467_2025_57429_MOESM12_ESM.xlsx-Fig_S5d-Unnamed_11

Genes (58): ACP5 APBB1IP B2M BCL6 BTK CCL5 CD22 CD33 CD40 CD47 CD53 CD58 CD68 CD86 CDKN2A CIITA CREBBP CTSS CYBB EGR2 ERAP2 FES FLI1 FLII FOS HCK ICAM1 ITGAX ITGB1 ITGB2 JCHAIN LCP2 LSP1 LY96 MACROD1 MCM3AP MME MSR1 MYB NCF1 NCF2 NCF4 NR3C1 P2RY10 PARG PTPRC PTPRE REL RUNX1 SCARB1 SCARB2 SERPINB1 STAT3 TFEC TGFBR2 TLR4 VAV1 WAS
Column: 41467_2025_57429_MOESM12_ESM.xlsx-Fig_S5d-Unnamed_20

Genes (59): ACP5 APBB1IP B2M BCL6 BTK CCL5 CD22 CD33 CD40 CD47 CD53 CD58 CD68 CD86 CDKN2A CIITA CREBBP CTSS CYBB EGR2 ERAP2 FES FLI1 FLII FOS HCK ICAM1 ITGAX ITGB1 ITGB2 JCHAIN LCP2 LSP1 LY96 MACROD1 MCM3AP MME MSR1 MYB NCF1 NCF2 NCF4 NR3C1 P2RY10 PARG PTPRC PTPRE REL RUNX1 SCARB1 SCARB2 SERPINB1 STAT3 TFEC TGFBR2 TLR4 TNF VAV1 WAS
Column: 41467_2025_57429_MOESM12_ESM.xlsx-Fig_S5d-Unnamed_21

Genes (26): ADGRE1 CD209 CD244 CD68 CD8A CLEC7A CLEC9A CSF1R CSF2RA CSF2RB CSF3R FCER1A FCGR1A FCGR2A FCGR2B ITGAE ITGAM ITGAX LY6G6C MERTK MRC1 MSR1 SIGLEC1 SIGLEC7 SIRPA XCR1
Column: 41467_2025_57429_MOESM12_ESM.xlsx-Fig_S5e-Supplementary_Fig_5e; 41467_2025_57429_MOESM12_ESM.xlsx-Fig_S5e-Unnamed_38

Paper: PMC11955568
